Paper: PMC10206253
Gene lists read by software from the paper's tables and supplementary files (Rummagene). Names were converted to human gene symbols, whatever the organism studied; row order is not kept.

Column: DataSheet_1.docx-0-Gene
Caption: (TM) scores of 0.8 and 0.86 were obtained for TLR2 and CD44, respectively ( **Supplementary Figure 1**)  Click here for additional data file
Genes (5): PTGES, TNF, TLR2, IL1B, CXCL8
